Paper: PMC12172511
Gene lists read by software from the paper's tables and supplementary files (Rummagene). Names were converted to human gene symbols, whatever the organism studied; row order is not kept.

Column: fneur-16-1586947.nxml-Table_2-Causative_factor
Genes (18): CACNA1H DEPDC5 DCX BRAF KCNJ10 HCN1 CDKL5 SCN8A PAFAH1B1 SCN1A NF1 CACNA1A CILK1 GRIN2A EFHC1 KCNT1 SCN2A RELN
